Paper: PMC4273491
Gene lists read by software from the paper's tables and supplementary files (Rummagene). Names were converted to human gene symbols, whatever the organism studied; row order is not kept.

Column: 12876_2014_Article_212.nxml--Unnamed_0
Caption: FastStart Essential DNA Green Master (Roche Diagnostics). The PCR cycling conditions were 95°C for **1**  Primers sequencesTNF-αreverseIL-1βIL-6F4/80CCL2CXCL2GPx1CATSOD1GAPDH
Genes (6): SOD1, CAT, CCL2, GAPDH, IL6, CXCL2
